Paper: PMC11732490 (part 3 of 3)
Gene lists read by software from the paper's tables and supplementary files (Rummagene). Names were converted to human gene symbols, whatever the organism studied; row order is not kept.

Column: mmc7.xlsx-RBM39-GENE
Genes (2480): GNB3 AHCYL1 CYP2S1 FBXL2 SYBU KLHDC10 C17orf67 TOM1L1 ARHGEF12 DTNA MFF SMOX RUSF1 RGS14 CASZ1 ALKBH8 TEAD2 SEMA6C GOLGA4 SNRK RAD9A STAMBP HIPK3 LPGAT1 EML5 EHMT2 TBC1D10B DENND2C IGF2R POMT1 MLXIPL RNF138 SLC25A48 ZSCAN23 IFNLR1 SDK2 CTNND1 TESMIN R3HCC1L PPFIA3 PELI3 SCMH1 ADAMTS2 DMPK AASS PRR14L PTPN23 PLAC1 FBXW11 PLPP5 NDUFAF5 ARHGAP33 EDC3 ABCD4 P3H4 EMC1 NBPF9 RAPGEF2 HERC6 ITSN1 TINF2 PARP6 SKP2 BPTF GSTA4 LRBA TYK2 RNF123 HLA-DMB ATG2A AKAP11 MEF2D VARS2 GSTK1 RNF24 NUP214 CTDNEP1 HMGN3 SHC1 SETD6 ACACB ARHGAP11A ARL6IP4 SMAD6 ERBIN DYNC2H1 RIPK2 TMEM62 AAGAB ARFGAP2 ZSCAN32 ATR PNPO CADM1 PTK2 SGSM1 ACY1 SIPA1L2 MADD HDDC3 SCAMP5 NFIC MIS18BP1 STYXL1 SSBP2 APPL1 CAPN15 CDC25B TENM3 PTBP2 MYO5C ALDH4A1 RSRP1 IKBKB CNPY4 AKAP9 MUS81 DOCK6 CYBC1 ZSCAN16 HMGXB4 LRRC75B FAM229B SEC31A TBCK AUH CC2D1B RMND5B TBC1D12 SPAG1 RBM41 CLIP4 FHOD3 FAM184A CDK5 LIAS TSEN2 SHISA8 RTEL1 HMGCS1 IL17RC ZNF266 DST MYO9B POLB NADSYN1 ZDBF2 EVI5 SLC30A6 TMEM183A TLE4 RRM2 MGAT4B RSU1 FIGNL1 DPH5 ZNF641 DXO ZCCHC4 WIPI1 COL4A5 TPRA1 CENPO SLC25A30 SDCCAG8 TDRKH ZGRF1 GTF2H3 PHLDB1 APEH FAM219B SRA1 EFEMP1 ICA1 ERCC8 TLK2 PALS1 DUSP22 MRPS15 ENKD1 AK9 AASDH IGFLR1 HIBCH PRMT2 ZNF561 ZNF280C HDAC5 ATPAF1 SLC37A4 RAPGEF1 RFC3 ZNF75A ZNF529 ABCB6 AFG1L TET2 FNBP1 NUSAP1 MAGIX TEDC1 PIP5K1B CPLANE2 MED12L PDK3 ZNF134 DGKA WDR59 BDP1 INCENP TYW5 ZNF267 MICAL2 SETDB2 ZC3H14 CLK4 TEAD1 ESPL1 CD58 HPS1 DCAF8 PRKCSH SCYL3 MTCL1 PITPNB SUGP2 SEC24B SUMF1 WWP2 PICALM TSPAN12 RRP9 THBS4 WDR81 DENND1A CRELD1 DCAF6 MBD5 XYLT2 PGF GANC CDHR1 ERCC2 LMF1 XPNPEP1 LRRC41 PC CELSR3 GOLGA1 NEK1 ACAA1 FBXW7 SLC47A1 GLA ATP2B4 TNRC6A UBR7 GEN1 P4HA2 SMARCAL1 NAA40 INTS13 WDR3 LTAP1 TMPO PGBD1 TONSL SLC16A14 ABCA7 MRPL22 EDEM2 KIAA1191 MELTF LCOR SVBP CDK10 WNK2 POM121C CDS1 AURKB ZFP69 RBM33 ANK3 ERI2 PROK2 MTCH1 PAOX ERN1 RUNDC1 TCTN3 MYEF2 SENP7 DNAJB12 PTPN4 USP16 GZF1 ARHGEF25 NPRL2 MITD1 N4BP2 SLC25A22 TMEM214 CELSR2 GRID1 PHKA2 RGL2 KIF21A GAK JMJD8 BCL11A PDLIM2 LIPE CYP2R1 DLG1 WASHC5 BRD7 TFB1M CENATAC HACD1 DHX35 PARP4 NPHP4 OGT SCARF2 NOXA1 ASIC3 MTMR3 PKNOX2 MCOLN3 SLC22A17 NINL LAMC3 HAGHL UTP25 UBTF IMPA1 TM2D1 VSIG10 SLC2A6 ZNF195 XRCC3 TST DHODH IGSF9 ZBED11 PGGHG PMM2 HGSNAT PPP4R1 COMTD1 ZNF567 MCM9 ADAM23 SKIC2 PREB C2orf76 FASTKD4 C8orf88 USP4 MTG2 POLR3GL ACSM3 QRICH2 FANCB PRDM15 ST7L RPL4 AUTS2 NSMCE2 SGO1 CENPT MXD3 PLEKHA1 SFMBT2 FN1 ANKRD6 INVS WDR27 APTX C1orf159 MICU3 GINS3 MYNN MTMR10 USP30 AMPH ABTB3 ZSCAN25 VPS35L SLC67A2 KCTD17 SOBP TMC6 TANGO2 KAT6B PRTG LDAH ADARB1 WDR24 FKTN ZKSCAN3 CAMK1 ZSWIM7 VHL LRRC34 GDPD5 KDM6A ZNF644 TMEM126B IFT122 HAUS5 ARMC8 SLC33A1 TRMT11 CHFR VPS13B TBC1D14 CYB561D2 TSR1 LMBR1 TIMM50 NUMA1 DENND4A KIF5A RNF8 PLEKHG4 USE1 ZNF236 ECSIT ENGASE KMT5B CEP104 ILK USP33 EXTL2 COQ4 BBS1 CELF2 DCAF10 RDH5 MECP2 SPATS2 WSB1 KLHL5 PROSER3 COL25A1 TARBP1 VASH2 ATP13A3 FOXRED1 MUTYH FDXACB1 ZNF480 POLR1G TSEN54 PPP1R12A PLK4 SFXN2 TUSC3 GALE ZFYVE19 IL6R ARMH3 FAM120B UQCRH NOP9 PTMA LINS1 USP53 PCMTD2 VEGFB SYTL4 ZNF12 MOK GLMN BORA CYB561A3 RBBP9 NFATC1 IMMP1L TRMU DZIP1L RANGRF URGCP TNRC6B OSBPL1A UGGT2 CDK12 RANBP17 DHX30 MCCC2 RBBP5 MCEE ZNF136 PGAM5 SLC25A27 TBC1D5 NQO2 SIPA1L1 ELAC1 PTPN18 GIT2 PVR EFCAB14 EPS15 DENND6A EED SPACA9 PLD3 CUL7 LRIF1 ERMP1 UTP4 FDXR ATG4D DNM2 ADGRL3 HSD11B1L CASP8 ZNF740 EMSY UNK MON2 NRIP1 ZNF268 TMTC3 FYN GABPB2 DENND4B EHMT1 NFASC TMEM164 CTDP1 TSPAN17 GOLM2 FOXP4 MAPK14 BUD23 ZMYM6 NMRK1 RASSF8 SPOUT1 BRPF3 CCNO C19orf12 HOXC4 INPPL1 NME6 FGFR1OP2 IQSEC1 ACO2 SENP1 ZNF618 SPATA20 NIT1 ZNF589 TMEM39B B4GALT3 ARHGEF10 RAF1 LZTR1 TTC13 DOC2A HUWE1 CARD8 MIEF1 HYCC1 HCN3 RUNDC3B NBPF15 LAMA4 HNRNPA2B1 PDXK RABEP2 SRRM3 PEAK1 DRAM1 ADGRB2 STRN4 LAMTOR3 CPAP CEP164 PPARGC1B MED23 PARPBP PLXNA3 UBN2 SKA2 PPP1R12B CUL9 POLL GTF2I CCDC136 PEX19 ATXN7L2 ANLN SLCO4A1 ADAM11 ZNF566 SAMD11 ANK2 ZNF711 TMEM120A SERAC1 ARID5B NHLRC3 ARID1B ACOX3 AKT1S1 EDNRA ARHGEF11 RPS24 ZNF18 ORC1 TMEM198 ANKHD1 PRKACB ITSN2 BAHCC1 NBEAL2 CCDC138 CASD1 SCAMP3 DAAM2 TSLIG1 VPS13A PNISR EZH2 SRRT TMEM260 CRTC2 DONSON STX16 INSIG2 SH3BP2 SYNE2 ROBO2 EFHD2 DLST CCNJ HHAT ZNF516 HDAC11 ITGB5 AP4B1 MORF4L2 ITPRID2 CLN3 UBR2 TEP1 NF2 GPANK1 CLDND1 ZBTB37 ATP2A3 DLD DCUN1D4 APC GTF3A LONP2 DDHD1 PLD2 SCNN1D RNF31 VAMP7 CEP135 IST1 H2AZ2 PLCD3 SLC45A3 RBM38 MACF1 ACTR1B CEP57L1 CIC SLC37A1 ANKRD13D DTYMK TMEM237 RARG WASHC4 CHEK1 ABTB1 EXOC7 POU6F1 IKZF5 RGS17 MAP7 FAM234A CAMK2N2 ZNF559 HLA-DPA1 HSPA14 ZNF514 CDCA3 ANKRD13B PBRM1 LSM14A R3HDM1 UBR5 ARFGEF2 ROBO3 RUFY2 PPIP5K2 NCOA7 RFNG FBF1 TRIP11 DDR1 IL17RB KIF3A OSBPL3 DLG4 GLMP TSLIG3C ZC3H18 AVL9 SLC16A13 ARAP1 GABBR1 GIGYF1 PPM1K SUPT20H NDUFS1 SELENOW BAZ1B FLVCR1 CFAP410 NBR1 ZNF532 BCCIP MAMSTR RDM1 ARMC2 PMM1 ZNF2 PPCDC C19orf81 MECR RRP8 METTL26 SETD5 DPY19L1 PTPN13 JAM3 NFRKB UBE3A PPIL2 ARB2A PON2 CNOT9 ENTREP3 CDK5RAP1 RBM11 HSD17B6 ZNF280B STK39 NPHP1 ELOVL6 FERMT2 MAPK7 TBC1D23 MBIP MYL6B H2BC11 TMCO6 PIK3C2A EBPL CRYZL1 MRPL52 NEK3 SLC46A1 POLE2 SORBS1 GASK1A ANKS3 IRF3 NEIL1 NDUFAF7 ADAMTS13 MPPE1 FRYL FTH1 SUPT16H LMBR1L ATAT1 TSPAN9 SS18 ASAP2 SYNGR1 CACNA2D2 LARP4B CEP192 CRAMP1 PAXX PIF1 ZMIZ1 STAC3 PIGG DDX5 TTC7A FGFR4 SELENBP1 OAZ1 TMEM52 BMAL2 BRD10 PEX3 SFI1 THYN1 PKN3 DPH2 DMXL1 CCDC163 GARIN5A ELP2 SENP5 ATG13 TMEM41A NDOR1 MPI NICN1 MAP4K4 STK16 CACNB4 PHF6 ERMARD B4GALNT4 PRKAR2A LIMK2 ALG2 FOXRED2 MPHOSPH9 FLCN FLAD1 ANKS6 DARS2 HDX USP49 HSD17B14 CRY1 RABGAP1L PLAGL1 ABHD3 RBSN DDX11 APH1B TCIRG1 SLC12A9 INAVA METTL23 PPP1R37 MYG1 UBFD1 FANCI TMEM267 FAH ADD1 SF1 MTRES1 CES2 ADAM10 NT5DC3 GPR153 CLOCK RIF1 GPATCH2 BCAR1 MAGED2 SNAPC3 STRADA PNPLA6 GRK6 DTNBP1 DOCK11 OBSL1 CHMP1A PITX2 SH2D4A LRP8 ANKEF1 EFHC1 PFKM CWC25 ZFP62 HLA-F TUB INPP4A ZFYVE26 DRC4 EMC9 MBTPS2 FGFR1 KMT2C CTIF NAV1 LRP12 RNF170 ATL1 UBP1 BCAT2 NAA16 DFFA PRELID3A FADS3 BRCA1 BPNT1 RNF14 IGDCC3 SGMS1 ANKMY1 ODR4 YEATS4 CACNA2D1 ZNF684 TTC23 STK38 UBE3B CANT1 SENP8 PFKFB2 LTA4H MAPDA BTD ATP7A LETMD1 DYRK3 FANCD2 RFX3 DCAF17 NEU3 LARP1 GPR161 GAD1 RBPJ RNF157 UBN1 GLE1 BBOF1 CASP9 CEP290 SNX13 PHLDB3 NCKIPSD RAD54L RUBCN SLC39A9 DMTF1 SLC26A6 EGFL8 BECN1 YIPF1 PPP2R5B ODF2L ZNF410 MED12 NUP62CL ZNF778 TEDC2 THAP8 RASGEF1A POLR3A ASAH1 RECQL4 MATCAP2 GRIPAP1 CPEB2 ASPH FAM219A CCNL1 CADPS2 MNMIP1 LOXL3 PRRC2C OXR1 NUBP1 CEP95 PLPP1 PPP1R21 TNIP2 OGG1 GAB1 PPOX MTERF4 KITLG COG5 PLXND1 VPS13C MAP3K10 RBM20 MTRR INTS6L C1orf54 FBXW2 MAST2 NOS2 POLDIP3 ZCCHC7 BIN1 DDX55 RCE1 CDR2 SYNRG IDH3B CSNK1G3 TRMT2B ACOX1 CCDC91 FBXO25 CA5B LCMT1 ZSCAN20 AGBL3 HNRNPM LYSMD4 EVC ADCYAP1R1 ARHGAP17 NRCAM PPM1J VPS16 BNC2 FRS3 SUN1 METTL22 MFSD8 SCLY NOL3 SMPD4 MAPK13 ITGAV PRKRIP1 ACAD8 SNRPA LMO7 CCDC150 PTP4A3 RPL10A FAM185A TCF7 SETMAR MIGA1 ASIC1 SNX14 LEPR RNPC3 TM7SF2 NREP GEMIN2 ALG8 TNFRSF19 RALGAPB ZNF232 DNMT1 ZHX1 CDC42SE2 ITGA6 CTNS RBIS EP400 BTNL9 PLEKHM1 SPR ANKRD12 CEP97 TOMM40 PPP6R3 IL4R CYLD WDR62 SLC9B2 AEBP2 VEZT BUB3 MTA1 HNRNPU MRTFA RASEF CCDC18 ENOSF1 HDAC6 PRELID2 IGSF3 ZBTB18 CASKIN2 PABPC1L RHBDD1 GALNS ATP6V0E2 MINK1 RPS6KB2 PAM IFT20 ADAM22 CHD3 RBM15 PLEKHA8 MZF1 ZSCAN12 CHDH TRPC1 AKR1A1 TMCC1 ARHGEF6 MTHFD2L NMU CDK6 KDM1B ACVR1B ATP9B ZBTB49 THBS3 PRC1 PPARA PRR3 POP5 STK33 LSM14B TCTN1 STAG3 DALRD3 COPB2 WDFY3 CAD PPHLN1 CNIH3 TRPV4 PDSS2 MAX DENND2B ZMYND8 DCLRE1C SPOPL UBA2 GLCE NAB1 ZNF658 TASOR2 IFFO1 HMGB1 CYP39A1 ZNF449 ANAPC10 TTLL7 NUBP2 ZNF397 MYL5 MPP3 ALKBH3 ZNF638 PCGF3 TFDP1 CHUK BOC PACRGL MAF SPECC1L HMMR TENT4A PTGES3 ATP2C1 C2CD5 ARSK TLCD5 CCNL2 MEGF8 CREM RPAP1 UPP1 HDAC3 SLC1A3 TRIM16 COQ6 GNB1L TASOR PCOLCE ABHD14A DNAJC25 NCR3LG1 ANO5 PPP4R3B ABCC1 FOXP2 ATPSCKMT BTN2A1 TOGARAM1 NBPF3 ACBD5 DIP2A CEP43 MIX23 BRCA2 ARMCX6 MPDZ PARD3 MIB2 FLOT2 ZDHHC16 GARNL3 ACSS2 NAA60 SEPTIN6 TSC2 P2RX4 RPS6KA6 MELK TBX3 PHACTR4 CIP2A DMC1 SIM2 LRP4 CNOT6L ARHGEF39 PRDM6 COL27A1 HMGCR FNIP1 ALX1 C2CD2L SLC25A51 TRAPPC1 APBB3 EHBP1 TRIM33 SEC14L2 DMKN CCNK NOD1 EBF4 TRERF1 VAX2 PPP2R5D CNTRL LARS1 ATXN2 TMEM87B CBLB HIPK2 PWWP2A SLC4A2 TUT7 HOXB3 ARHGAP12 TRAIP LDB1 SLC25A12 ATP6V1H PDE3B XPO1 KIZ PABIR3 NUDT14 UBL7 RPSA RNF146 SMG1 TMEM131 LAMA5 USP10 PLEKHH3 TAOK2 NR2C2 KCNG1 SH3YL1 CTSF TEPSIN ARMC10 BRD8 IFT56 TTI1 KIFC3 DSC2 DUSP10 SPATA18 ALG9 TSPAN18 ZDHHC21 NTAN1 KLRG1 C20orf96 GSK3B EVI5L EYA3 ATP8A1 MED24 ARFGEF1 WDR74 SLIT2 BACC1 LRRC14 FASTKD3 BCLAF3 KIAA0586 RPP21 PCED1A SPTAN1 AAK1 CDC25C TUBB8 PUF60 PKD1 ZNF512B DDX51 LIPA IPO13 SDSL WDR55 PRRT4 TPCN2 COBL SLC24A1 GAS2L3 CLCN6 TUT4 ADCK1 SGSM3 HDHD5 KLC4 NEO1 CCDC66 ABCC10 TATDN3 KIAA1671 RENBP ARRB2 BANF1 RTTN THEM4 PHKG2 SDR39U1 LRRC28 HDAC7 PRPF40B MTMR6 SPATA6 AKIP1 ZNFX1 POGLUT2 DHPS TBC1D3I IL23A ATG16L2 FLT3LG TIA1 MAP4 ZNF518B GPSM2 CES3 DNAAF9 ZSWIM8 INPP5J ZDHHC13 NFIB AIG1 ESRRB FKRP UROD KCTD15 NOTCH2 TNRC6C ZMYM5 LIG1 CACNA1H PRR14 CIB1 TRIM2 SLC35H1 CEMIP2 RNPEPL1 ARRB1 CENPI CKLF PLEKHM2 CPSF2 PRMT7 FCGRT RNF38 TTLL5 MYO9A NUP54 APBB2 PTPN3 OARD1 RPAP2 SCARB1 STXBP2 DDX46 ANKRD13C GUCY1A1 TMEM116 FBN2 THUMPD1 IL17RA DNASE1 DGKQ POGZ RNMT INPP5F UBAP2 ALG13 CNTROB TRDMT1 MED8 EML2 CABLES2 RAD51D FKBP5 WDPCP PPP4C ZKSCAN5 MGAT5 INTS2 KDM5A NT5C3B C5orf34 DCTD SLMAP C1orf35 LDLRAD4 PIERCE1 VDR GYS1 ISL2 ATP11A PRRC2B NIBAN1 SZT2 DENND10 VPS54 GUSB ZNF251 SLC35D4 TMEM9B NDUFB5 CEP295 SETD4 SCRN2 ST3GAL6 SLC35G1 ZBTB14 MKI67 ZNF738 SOS1 MAP9 B4GALNT1 DTNB EDEM1 PTBP1 TAF1D SLC30A3 POMZP3 ZNF518A C1orf56 FAM3C USP34 TRIQK ZNF614 MTNAP1 GIN1 EIF2B3 KANSL3 SLC38A3 FBXO42 TFEB CLASP1 ZNF227 BMP1 MYCBP2 OMA1 SECISBP2 RRAGB BAZ2B OXLD1 CDK2 SHOX2 ZNF451 HEXD LSM12 MTMR1 KIF16B SLC29A3 HSDL2 PCLO TACC2 GFUS CLCN2 PARP8 EZH1 NCOA6 SEC31B DYNC2LI1 TET1 ITFG2 APPL2 ICAM5 ACADM PLEKHG2 METTL4 BLTP2 SAXO6 MAP4K2 PTPRS SLC30A5 FAM177A1 FLOT1 TSTD2 POLR2H DBF4B FGGY LTBP4 SLC6A6 POLM ELOVL1 CUEDC1 TMEM161B PLXNB1 ZNF200 MANBA ACAP3 OGDHL REPIN1 VAMP1 CZIB STAT3 KTN1 CLBA1 FASTK ENTREP1 MRPL2 MARF1 MIA2 PPIL3 FOXN4 NIPAL2 STX2 TMEM98 NRBP2 DNMT3B PLCH1 ITGA7 ZNF280D PITHD1 PTAR1 GGACT CCDC125 COPS2 AMACR PSMD11 WASHC1 FUBP1 PTGES3L LENG8 RNF167 PCNX4 FBXL15 DPH7 DSN1 METTL25B ZNF385B CLTCL1 MKS1 FOXN3 POC5 FAXDC2 H6PD PLGRKT TROAP LYPLA1 HARS2 CDH24 CNNM1 FAM171A1 ZNF146 RAB34 PRKAG1 DRC8 PSMD7 ART5 PYCR1 PORCN TMEM144 MTHFSD BTBD3 ZNF205 FBXL6 TADA2A BAG4 LRSAM1 PLEKHG5 HSBP1L1 QTRT2 SEZ6L2 CCND3 ATRX EIF3K SLC10A7 ZNF580 TMTC1 SLC35A5 ZBTB24 SLC25A26 MSI2 PPP1R9A SLC22A5 TBL1XR1 WDR33 CSPP1 AGTPBP1 MIF4GD SMARCA1 KIFC2 ERCC1 SYNGAP1 SHF PDE9A EDRF1 RBM5 KLHL22 HEATR1 ITGB1BP1 MAST3 PAG1 PGS1 YAP1 ATXN7L1 CDKL3 CCDC25 RPS20 CCDC120 NPNT ZNF714 CBY1 PBX2 SPPL2B BEX3 CRIM1 SEMA4D MAGI3 TSNARE1 NLRX1 ZNF76 GCDH FAN1 SMURF1 PAN2 COQ9 GALT TUBGCP4 ZNF708 RNF43 ABI1 SLC25A35 MRPS18B PPFIBP1 TOR1B ZNF607 NRP1 MSH5 XRRA1 KDM2B ZNF37A FAM3A RHOF NADK MAPK15 CSNK1D STARD4 CDON RPAIN CCDC142 CACNA2D3 LRRCC1 USP15 INF2 GPBP1 JHY LRRC42 ZFP64 RWDD2B RPUSD3 NAB2 LYST FAM161A ZNF207 TRRAP MYO19 ALMS1 PABPC4 PSEN2 ZSCAN26 GTF3C2 PKP4 GRB14 PRRG4 USP19 PPIA MDM4 SLC41A1 LSS ZFTRAF1 NAGK PIK3CB KIF13A RBM3 ZNF530 SMCHD1 SLC29A2 NEMP1 ST6GALNAC4 TBC1D31 RAD52 SPECC1 SAMD8 CTH CAPN7 GPC2 SAMD12 PTPRA APOO NIPA2 LARP1B SH2B1 API5 DCAF11 BTRC CCP110 AGO3 CEP78 CAPZA1 NCOR1 ZNF142 VPS26C CTBS SLC4A11 KCNC4 COQ8B SBF2 CAMTA1 PAQR4 CLYBL TMBIM4 TMEM131L ARHGEF40 APBA2 STAT6 WRAP73 TPD52L1 DPY19L3 AUP1 AFTPH AACS PIGF CCDC88B ZFP14 CDC16 YJEFN3 TUBG2 GUCD1 TEX30 CEP70 DNAJC27 SEMA4G MYH10 AMD1 RSAD1 DAP3 BCAP29 EIF4E2 FANCA DENND5A SSBP3 ADAT1 CEP162 SMTNL2 MAP3K3 LCAT MEIS2 RBM23 TCHP DMTN FANCM ACADVL TPST1 KANSL1 DDIAS CAPRIN2 ADNP MICAL3 KMT2B ADD3 FAM120C RCOR3 HERC5 CLINT1 PPP1R3E ZBTB48 DOK1 OGFOD2 IPO4 OSCP1 AP3M2 BRWD3 OSGEPL1 SAT2 TFCP2 STAT1 SLC12A6 ZFAND1 C21orf58 SNAPC5 AMBRA1 PELI1 CPLANE1 ZNF721 CDAN1 TMEM106C ZNF782 STAU2 THOC6 POLQ DOCK4 ZFAND5 FAM149B1 CAMTA2 IQGAP3 GPATCH8 TRMT10A PRDM5 SRSF10 ABHD16A KLC1 EXD2 LARGE2 GANAB FHL1 RHBDL1 RPRD2 PRPF8 COPS7A ANKRA2 UBE2D3 BCAM CHLSN NAPRT FKBP11 MFSD12 WDSUB1 MAN2B2 ZNF555 RNFT1 STAU1 ECT2 ATOSA NOTCH3 ZSWIM5 TRMT13 SIDT2 GREB1L CENPE ST3GAL2 TENT2 TANK ZNF707 PBX3 HSP90AA1 GOLGA8T PHF20L1 JMJD7 TIAM2 SHMT1 GCAT SCAI POC1B WASF1 RAET1G CCDC14 ITPR1 FBXO22 PIP5K1A ANO8 SPNS1 WNK1 ZNF446 NPAS1 DHRS11 STK11IP FYCO1 FUZ GLT8D1 SLC1A4 EOGT GBA2 TAB3 NPL LPIN1 RSPRY1 KATNB1 MBD1 SHKBP1 BRD1 CENPU AP1G2 ARMCX5 AGAP3 POLK IRAK1 PRIMPOL YPEL3 TNRC18 SLC26A11 ABCB8 HJURP TARBP2 APC2 PLOD2 GPSM1 TAX1BP1 THTPA MTG1 UBXN2A PCM1 CEP72 DMAC2 ZNF445 NPIPA7 SGSM2 GFPT2 KLHDC4 PUS10 MTSS2 GRAMD1A BOLA1 PROSER1 AHRR MLXIP ERC2 BBS7 PPP4R4 SPMIP5 AHDC1 MRPL48 PHYKPL TRMO RER1 KNL1 GHDC IDS AAAS PHF3 ATP7B CSAD PAK4 MRPL33 PIGN TMEM191C SYNCRIP FBXW5 HERC4 PLAG1 RTN2 ARFIP1 KREMEN2 GNB5 SNF8 BBS5 ZYG11A EEF2K MET TRPT1 INTS3 RASGEF1B CDK17 INTS12 SLC30A7 EAF1 THUMPD3 NAGPA TRMT61B MTX3 STK40 SEL1L CCNQ WDR17 XPC PRDX5 GRB10 STAT2 TTC8 ZNF317 HOXD4 PLK3 FBXO38 DEPDC5 GPATCH2L OGDH FAIM PISD SMYD5 RCBTB1 PHPT1 MAN2C1 BIRC6 PHF21B NGLY1 PACC1 TRAPPC10 LIN54 DPYSL4 G3BP1 MTMR14 SPIN2B PRP4K CCS NRG4 PTPDC1 LPCAT4 DNAJC1 SSH3 PEX7 ZNF324B PASK SUOX CCDC15 SMYD4 LRRC45 PNCK IRAK4 CBR4 BRD4 ZNF215 PROS1 ARVCF TPTE2 FANCE TGOLN2 ADAP2 PRAME NDUFC1 TAF12 CDK20 PRDM16 UBAP2L ZNF45 DUS4L GEMIN8 OSBP2 TRMT44 RLIM SDK1 FCSK TRIM9 PLBD2 LIN7B ZNF615 FGFR3 CHRFAM7A UGGT1 RCCD1 MKNK2 MAPKBP1 USP35 RPS6KL1 MGAT5B ERC1 TMEM50B TPT1 BRSK2 PRPF40A ZBTB1 BORCS8 PIGB FIGN RBM26 TMEM129 PILRB DOCK1 PEX2 ZNF839 CFAP119 MRPS27 LTBP1 PIEZO1 EPG5 SPRING1 CRACR2A RAB9A DDHD2 CHEK2 ADA DDB2 POMGNT1 AP1G1 ALKBH2 EPB41 PGAP3 POGK GLB1L TMEM143 SARS2 TMEM175 CELF1 L3MBTL3 ZNF383 HDAC1 SNX21 ARRDC2 KARS1 ANKZF1 KIRREL1 DDX19B CRYZ VPS52 ESCO2 ARMC9 CHST8 IL11RA SLC8B1 FBRSL1 DCUN1D2 NFYA NEURL4 TMX3 SECISBP2L ILDR2 CPSF4 SGSH GLRB POLRMT ZNF287 ZNF211 CCM2 PXN ADCY3 SLC25A23 SLF1 UFC1 C12orf75 ZNF484 CEP57 ZZZ3 EXOC3 TNPO2 TOMM40L PLEKHA7 MARCHF7 MIS12 PGM2L1 PATL1 MBTD1 ZWINT SPRYD3 DZIP3 ZFYVE27 DUSP11 HDDC2 YIF1A YDJC PIGQ SLTM CHIC1 FBXO4 NISCH EXOC6B MTMR12 GUF1 ZNF41 ERLIN2 ITGA2 HECTD4 DHX32 CHKB ERBB3 GCFC2 SLC6A9 PSAP ADAMTS19 EIF2AK4 DNM1L CTDSPL DYNC2I1 PPP1R13B KIF18B CPNE1 IFRD2 ABHD11 AGA SUCO KIFC1 DPF1 ELP3 ASXL1 WDR35 MTARC2 REL ZNF536 CEP250 SLC7A11 RALGAPA2 ACD SEMA4F NKD2 SPIRE1 PRUNE1 COASY AFMID ZNF749 ATAD5 PLSCR3 UBQLN1 CMTM7 HEMK1 FAM114A2 MLLT10 ELMOD1 SELENOO QTRT1 ATP2A2 ADGRL1 TXNRD2 ZMYM4 PPM1M EEF1AKMT2 NT5C2 ISOC2 NEXN EIF1AD NCOA1 WHRN MIMS1 TCF24 CPEB4 TRIM26 SPIDR BMPER ST6GALNAC6 CLASRP NDUFAF6 CYB5R5 FLT4 TDP1 MRPS18A NUMB USP12 TRAFD1 SMPDL3A IFT172 TMX2 BCOR NAXD TSPO ZNF623 AOPEP EBF3 LRRC8B NEK8 TSR3 EPB41L3 PARL MINDY1 EPN2 CCDC88A CTC1 SYPL2 SYNE1 PCYT1B BSN ZXDC SHPRH EML3 LAMB2 ENTPD5 FANCL SPCS2 PAPOLA RFX2 FAM204A RWDD3 MPDU1 MTSS1 ALKBH6 DEF8 ASNS TEX9 IQCB1 THOC2 ZNF691 LATS2 CASK PNKP UBE3D ZNF592 EOMES MKKS PIKFYVE DHRS12 RASAL2 ZNF736 DOCK7 ERLIN1 RHOBTB1 ZNF613 RANGAP1 PRR5 PIK3C3 IFT140 SGCE AP3S1 SLC25A11 WDR90 PCSK6 ELMOD3 DMD SPAG5 MORF4L1 ALDH16A1 MYO1B MICAL1 SCRIB EPN1 HAPSTR1 SLC27A3 ZNF521 RABGGTA GRK3 SEC16A ZC3H7A ZNF823 OSGEP CLCN7 MCOLN1 SOS2 KLHL27 TAF1C TCEA2 MTR DOCK9 TMEM25 SLC35F2 FAM13A MALT1 TTC31 TRIM65 NETO2 TRMT2A ZMYM1 USP24 APBA3 ERLEC1 FDPS MORN1 CASKIN1 ZNF214 OSR2 RPGRIP1L NPRL3 MEF2C AFDN RBM47 UIMC1 TRPM4 CDK18 ACBD4 MAPK8IP3 SMAD5 PGAP1 LDLRAD3 COA1 EPB41L1 GGCX WDR11 CHTF18 DICER1 FTSJ1 TOM1L2 PCBP3 RNF216 TMEM171 ZEB2 METTL8 HDAC4 GREB1 MMS22L MMS19 RALGPS1 GNPDA2 ZNF652 DOP1A RAPH1 PRSS27 TRAF3 TMUB2 TUBD1 HROB FLNA PTGR2 ARHGAP27 ANKS1A PCF11 THOC1 SRCIN1 SARNP ERICH1 ATRIP UBE2I SLC44A5 ZNF75D SEMA3F MTM1 RPGR LONRF1 MR1 ZSCAN21 PHYHD1 DEPDC4 GK5 DUSP12 FUBP3 RPP30 STOML1 MITF AAR2 CNOT7 CABYR TLCD3A NUDT22 RAB24 PRKD3 TBC1D7 OCRL SAMD10 HDAC10 DSC3 BCL2L1 VRK3 STXBP4 SLC25A36 SH3D19 RTF2 CTU2 APP HACL1 CNTN1 INTS8 PRSS16 OSBPL6 GMIP ITGB4 HERC1 MIOS PIK3CD ZDHHC14 DCLRE1B ANKRD42 COL4A6 TMEM74B USP54 FCHSD1 RTKN USP13 DAAM1 TMEM63A PITPNM1 FBXL4 RHOT2 RAB40B TOP3A TRIM27 KLHL29 PVRIG ACSL4 SPPL3 PTCD3 ZNF189 POLG TRIM47 FAM221A SLC43A1 ACSF3 TNK2
